Source: Rummagene, which extracts columns of genes from supplementary tables. Genes are given as human symbols even where the study used another organism, and not in the table's order.

Genes (13): IL10 CXCL10 IL5 IL6 IL17A CCL2 IL4 IL2 CCL5 VEGFA IL9 IL13 IL18
Column: v1.xml-Table_1-Unnamed_0

Genes (11): IL10 CCL11 VEGFA IL17A CCL2 IL6 IL18 CCL5 IL9 IL13 LEP
Column: v1.xml-Table_2-A_SERUM

Paper: PMC3545095
